Paper: PMC11870903
Gene lists read by software from the paper's tables and supplementary files (Rummagene). Names were converted to human gene symbols, whatever the organism studied; row order is not kept.

Column: 726_2025_3447_MOESM1_ESM.docx-0-Genes
Genes (40): AASS, ABAT, ACAA2, ACAD8, ACADSB, ACAT1, ADHFE1, AGMAT, AGXT, AGXT2, ALDH18A1, ALDH4A1, ALDH5A1, ALDH6A1, ALDH7A1, ALDH9A1, AMT, ARG2, AUH, BCAT2, BCKDHA, BCKDHB, BCKDK, CA5B, CHDH, COMT, DBT, DHTKD1, DLD, DLST, DMGDH, ECHS1, ETFA, ETFB, ETFDH, GCAT, GCDH, GCSH, GLDC, GLS

Column: 726_2025_3447_MOESM1_ESM.docx-0-Genes_1
Genes (41): ASPNAT, GLS2, GLUD1, GOT2, GPT2, GRHPR, HADH, HADHA, HADHB, HIBADH, HIBCH, HMGCL, HOGA1, HSD17B10, IVD, KMO, KYAT3, LDHB, MAOA, MAOB, MCCC1, MCCC2, NAGS, OAT, PPM1K, PRODH2, PYCR1, PYCR2, SARDH, SDSL, SFXN1, SFXN3, SHMT2, SLC25A12, SLC25A13, SLC25A15, SLC25A21, SLC25A29, SLC25A38, SLC25A44, SUGCT
